Gene lists read by software from the paper's tables and supplementary files (Rummagene). Names were converted to human gene symbols, whatever the organism studied; row order is not kept.

Genes (15): SMIM35, TMPRSS11A, TMPRSS11B, TMPRSS11D, TMPRSS11E, TMPRSS11F, TMPRSS12, TMPRSS13, TMPRSS2, TMPRSS3, TMPRSS4, TMPRSS5, TMPRSS6, TMPRSS7, TMPRSS9
Column: 41598_2020_78402_MOESM8_ESM.docx-0-symbol
Caption: We validated our results with the RNAseq dataset GSE150**8**  Supplementary Information 8

Paper: PMC7723043
